Paper: PMC6510054
Gene lists read by software from the paper's tables and supplementary files (Rummagene). Names were converted to human gene symbols, whatever the organism studied; row order is not kept.

Column: fimmu-10-00965.nxml--Intrinsic_Factors_of_LLPC_survival; fimmu-10-00965.nxml--Intrinsic_factors
Caption: there are distinct subsets of PC defined by anatomic location, phenotype, function, and longevity (**Table 2**)  Importance of intrinsic factors in B cell and PC subsetsBCMASTAT3AiolosCD93CD28AutophagyMetabolic shift: glycolysis and mitochondrial alterationsENPP1
Genes (5): STAT3 CD28 CD93 ENPP1 TNFRSF17
